Source: Rummagene, which extracts columns of genes from supplementary tables. Genes are given as human symbols even where the study used another organism, and not in the table's order.

Genes (77): ANK1 APOC3 BARX1 BCCIP BCL9 BMPR2 CACNB2 CCNJ CFC1 CHD1L CHD7 CNOT6 CTHRC1 DAG1 EDIL3 EDN1 ELOA FANCL FANCM FMR1 FOXC2 FOXK1 FOXL1 FUT8 GJA5 GPC5 GRM1 GYPB HAND2 HCN2 KDM5A KDM5B KRT6A KRT7 MFAP4 MXD1 MYL2 MYOM2 NEFH NODAL NOMO3 NOTCH1 NPPA NPPB NRGN NRP1 NTRK2 PEX6 PLA2G12A PLD6 PLXNA2 PMP22 PPBP PPFIA2 PRKAB2 PTPN11 RBFOX1 RCC1L RNF20 ROCK1 SEMA3D SEMA3E SMAD2 SPTA1 SRCIN1 SST STAP1 STK33 TEKT2 TF TP53BP2 TTN UBE2B USP44 VEGFA WDR5 ZNF423
Column: CG-16-141.nxml--Gene
Caption: **7**  List of genes with potential relevance for TOF and HLHSTetrralogy of FallotBARX1FOXK1HAND2CNOT6A2BP1TCEB3PTPN11GPC5NRP1SEMA3EBCL9TP53BP2WBSCR16SNIPBRDG1VEGFNPPANPPBSSTPPBPNRGNMYOM2EDIL3TEKT2MYL2NEFHKRT6AKRT7BCCIPDAG1KIAA1437GJA5ROCK1STK33NTRK2PRKAB2PEX6FANCLFANCMCHD1LPLXNA2SEMA3DTTNEDN1HCN2FMR1APOC3TFHypoplastic left heart syndromeFOXC2FOXL1ZNF423CHD7MXD1KDM5BCTHRC1PLA2G12ABMPR2NOTCH1NODALNOMO3SMAD2ANK1PPFIA2PMP22SPTA1CCNJMFAP4MLL2WDR5KDM5ARNF20USP44UBE2BGYPBPLD6FUT8CFC1GRM1CACNB2

Paper: PMC4460219
